Paper: PMC9873981 (part 16 of 20)
Gene lists read by software from the paper's tables and supplementary files (Rummagene). Names were converted to human gene symbols, whatever the organism studied; row order is not kept.

Column: mmc3.xlsx-BrM39-Hugo_Symbol
Genes (595): ABCA13, ABCB11, ABCB5, ACKR1, ACSBG1, ACTN3, ADAMTS10, ADAMTS5, ADAMTS7, ADAMTSL1, ADGRA1, ADGRA3, ADGRB1, AGO2, AGPS, AGXT, AIF1L, AIG1, AJAP1, AKR1B15, AKR1C2, ALMS1, ALPK1, AMN, ANGPT4, ANKRD18B, ANKRD30B, ANKRD36B, ANKRD36C, ANKRD6, ANKRD60, ANKS1B, ANKS3, ANLN, ANO6, AOPEP, AP3D1, AP5Z1, APOB, ARHGAP31, ARHGEF18, ARSD, ASCC3, ASRGL1, ASTN1, ATP13A1, ATP13A2, ATP8B1, B3GALNT1, BBOX1, BCO2, BDP1, BIN1, BMP1, C10orf88, C14orf93, C1QBP, C9, CADM2, CAGE1, CALHM1, CAMK2D, CARD8, CASR, CATSPERT, CBY2, CCDC149, CCDC27, CCDC34, CCDC66, CCER1, CCN4, CCNG2, CD3D, CD5, CD5L, CD63, CDH18, CDHR1, CDK10, CDK14, CDK5, CDX2, CEACAM18, CEACAM5, CELSR2, CES4A, CFAP251, CHL1, CHN1, CHST13, CIART, CLEC2D, CLSTN2, CLXN, CMTR2, CNOT8, CNTNAP5, COL12A1, COL20A1, COL28A1, COL5A2, COLEC11, COPG2, COPS6, CORO7, CPLANE2, CPXM1, CPZ, CRBN, CRHR2, CRLF1, CROCC, CRX, CSF1R, CSN3, CTH, CTNND2, CTU1, CUL4B, CYP2C9, CYP2U1, CYRIA, DACH1, DACT1, DAOA, DBNL, DCAF6, DCAF8L1, DCLK3, DCSTAMP, DDAH1, DDX10, DDX11, DEFB108B, DGKI, DHCR7, DHX36, DIPK1B, DLD, DLG5, DLGAP3, DMXL2, DNAH10, DNAH9, DNAJC27, DNM1, DOCK3, DPP10, DRC11L, DSCAML1, DSG2, DSP, DST, DUSP22, EDRF1, EFHC1, EGR4, EHF, EIF3I, EIPR1, ELFN1, ELMO1, EMC2, ENPP2, EPHB6, EPHX3, EPN3, ERICH3, ERICH6, FADS2, FAM117B, FAM131B, FAM177B, FAT2, FAT3, FBF1, FBLN2, FBXO15, FBXO40, FBXW10B, FCHO1, FCHSD2, FGF23, FLT4, FNDC7, FSCB, GABRA6, GABRB3, GAGE12J, GAGE2E, GAL3ST4, GET1, GFPT2, GFRAL, GIMAP2, GLE1, GMCL2, GNL1, GOLGA6L7, GOLGA8R, GPR174, GPR52, GPT, GRAMD1B, GRB14, GRIK3, GRIN2A, GRM5, GSTZ1, GYPC, H1-4, HAO1, HEPACAM2, HEXD, HOOK1, HTR6, HTRA4, HYDIN, ICE1, IGDCC3, IGFBP1, IGFBP4, IL12A, IL21R, IL27, ILF2, INF2, INPP5F, INSRR, INTS6, IQCE, IRS4, ISL1, ITGAV, ITGB8, ITIH1, ITSN2, JAKMIP1, KCNA1, KCNA6, KCNK6, KCNQ2, KDM4E, KDM6B, KHSRP, KIAA1614, KIDINS220, KIF13B, KIF17, KIF27, KIF2B, KIF5C, KIR3DL3, KLF4, KMT2E, KRAS, KRT6C, KRT83, KRTAP10-11, KRTAP8-1, LAMB3, LAMP5, LATS2, LCE1F, LCK, LIPI, LIPK, LNX1, LRFN1, LRFN3, LRP4, LRRC37A3, LRTM3, LVRN, LZTR1, MANEA, MAP1B, MAP3K9, MAPT, MARCHF1, MARCHF8, MARK1, MC3R, MC5R, MDGA2, MDN1, MED12L, MEFV, MEGF8, MEIOB, MEIS3, MELTF, METAP1D, MFN2, MFSD11, MFSD2A, MGAM, MGAM2, MMP2, MROH5, MRPL39, MSTO1, MT-ND4, MT1H, MTR, MUC16, MUC19, MUC5AC, MYH2, MYO15B, NALCN, NANOS2, NCOA4, NCR3LG1, NDFIP1, NDRG1, NEDD9, NEIL2, NES, NISCH, NKX2-2, NLRP7, NOTCH4, NPAP1, NPAS3, NPHP3, NPHS1, NRBP2, NRG1, NRXN1, NRXN3, NTMT2, NTRK1, NTRK3, NUDT11, NUP153, NUP85, OCSTAMP, OLFM1, OLFM4, OR10G9, OR10J5, OR14C36, OR2L3, OR2M2, OR2T8, OR4K5, OR5D16, OR5H1, OR6K2, OR6K3, OR8U1, OSR1, OTOP3, PABPN1L, PALMD, PAOX, PAPPA2, PAX1, PCDH11X, PCDHB15, PCDHGA7, PCDHGB7, PDE4A, PDE4D, PDYN, PDZD8, PEAK1, PEG3, PER1, PGLYRP4, PHKB, PIAS3, PITPNM1, PKD1L3, PLCB1, PLCL1, PLEKHB2, PLXNB2, PNMA8B, PNMT, POF1B, POLD2, PON3, POTEC, POTEF, POU4F3, PPFIA2, PPM1A, PPM1E, PPRC1, PPT1, PRDM9, PRLR, PROS1, PRPF18, PRSS21, PRSS3, PSG11, PSG2, PSMB7, PSME1, PTGES2, PTGES3L-AARSD1, PTH1R, PTPRZ1, PXDN, RABL6, RAC3, RAVER2, RBM33, REG1A, REG3A, RFLNA, RFX2, RGS11, RHBG, RIMS2, RIPOR3, RNASEH2C, RNASEL, RNF144A, RNF6, ROCK2, RPS6KL1, RSPH6A, RTKN, RTN1, RTP2, RUFY4, RUVBL1, RYBP, RYR2, SAA4, SAFB2, SAMSN1, SARDH, SCLY, SDAD1, SELENOV, SEM1, SEMA3D, SEMA6C, SEMA6D, SERPINB10, SETD1B, SETD3, SEZ6L, SFI1, SFTPA2, SGCD, SGCZ, SH2D7, SH3BP5L, SHANK1, SIGLEC8, SIM2, SIRPD, SIRPG, SLC10A2, SLC12A2, SLC14A2, SLC18A1, SLC25A22, SLC25A39, SLC27A4, SLC2A10, SLC30A8, SLC39A13, SLC5A2, SLC6A1, SLC6A5, SLC7A13, SLC8A2, SLC9A9, SLIT2, SLX4, SMARCA4, SMIM10L2A, SNX8, SOX13, SOX18, SOX30, SP6, SPANXN2, SPANXN3, SPATA16, SPATA31F1, SPATA6, SPECC1, SPRR2E, SPTA1, SPTBN5, SRR, SRRM2, SSH3, SSR4, ST14, ST18, STAM2, STK35, STRA6, STRIP1, STX18, STX8, SULF1, SVEP1, SYCE1, SYT14, SYT2, TAF3, TARS3, TBC1D2B, TBC1D3F, TBCK, TBR1, TBXA2R, TCERG1L, TCHH, TDRD5, TENM2, TEP1, TERT, TEX13C, THADA, TIMM23, TINAG, TLK2, TM9SF1, TMEM145, TMEM273, TMOD4, TMX3, TNN, TNPO3, TP63, TRIM27, TRIM42, TRIM48, TRIM66, TRIM72, TRIO, TRPS1, TRPV3, TSHZ2, TSHZ3, TSKU, TTC4, TTN, TUB, TUBA3C, TUBB6, TYK2, UGT3A1, UMPS, UROC1, USH1G, USP38, VAV1, VDAC2, VENTX, VEPH1, VGLL2, VIT, VSTM2A, VTCN1, WDFY4, WDR12, WDR83, WDTC1, WNT9B, XKR6, XPO1, YIPF3, YY2, ZAP70, ZC3H11B, ZC3H12B, ZFP14, ZFP92, ZFPM2, ZGRF1, ZMYND12, ZNF189, ZNF229, ZNF273, ZNF286A, ZNF454, ZNF525, ZNF556, ZNF621, ZNF99, ZSCAN23, ZSCAN5C

Column: mmc3.xlsx-BrM40-Hugo_Symbol
Genes (940): AADACL3, ABCA13, ABCA3, ABCA6, ABCB9, ABCC12, ABCC8, ACACB, ACAD9, ACAN, ACAT2, ACLY, ACOT2, ACP5, ACSM1, ACSM2B, ACSS1, ACTL10, ACTN3, ACVR1C, ACVRL1, ADAM12, ADAM8, ADAMTS17, ADAMTS20, ADARB1, ADCK1, ADCY10, ADGRA1, ADGRF4, ADGRL2, ADGRL4, ADSS1, AFF3, AFG2B, AHCY, AIFM3, AJUBA, AKAP9, AKNA, AKR1B1, AKT1, ALAS1, ALDH16A1, ALG10B, ALG1L2, ALOX12B, ANAPC5, ANAPC7, ANGPT2, ANGPTL2, ANK2, ANKRD10, ANKRD17, ANKRD30A, ANKRD35, ANKRD36C, ANO2, ANP32D, AP5M1, APBA1, APOB, APOC1, ARAP1, ARGFX, ARHGAP1, ARHGAP44, ARHGAP5, ARHGEF1, ARHGEF2, ARHGEF6, ARIH1, ARK2N, ARSF, ASAP2, ASB12, ASB15, ASB18, ASMTL, ASPRV1, ATAD1, ATAD2, ATF3, ATG2B, ATIC, ATN1, ATP1A2, ATP2A3, ATP2B3, ATP6V0D2, ATP7B, ATP8B1, ATP8B4, ATRIP, ATRN, ATRX, AVIL, AXDND1, B3GALNT1, B4GALNT3, BACE2, BAHD1, BARX1, BAZ2B, BCL2L2, BCORL1, BDP1, BIRC6, BLOC1S2, BORCS8-MEF2B, BPHL, BRCA1, BRSK2, BSND, BST1, BTRC, BUB1B, BUD31, C10orf71, C1QTNF7, C3, C3orf38, C6orf132, C8orf58, CA5A, CA8, CABCOCO1, CABIN1, CABP1, CABP2, CACFD1, CACNA1A, CACNA1E, CACNA1G, CACNA1I, CACNB4, CAD, CADM2, CAPSL, CARD10, CARD18, CASP1, CASP5, CATSPER4, CBR3, CBX6, CCDC102A, CCDC163, CCDC180, CCDC186, CCDC190, CCDC88C, CCNE2, CDC123, CDC14B, CDCP1, CDH23, CDH4, CDH6, CDHR2, CDK5RAP1, CDK5RAP2, CDK6, CEACAM3, CEACAM6, CEBPZOS, CECR2, CENPB, CENPE, CEP135, CEP162, CEP170, CEP192, CEP20, CEP290, CER1, CERK, CFAP53, CFAP73, CHAT, CHD6, CHD7, CHFR, CHRD, CHRNB3, CHST6, CIMAP3, CIRBP, CLEC17A, CLIP2, CLTA, CMTM4, CNKSR2, CNN1, CNOT10, CNOT9, CNTNAP2, CNTNAP3, COL11A1, COL12A1, COL16A1, COL17A1, COL24A1, COL2A1, COL5A2, COMMD9, COPS7A, COQ8A, CORO1C, CPED1, CPNE7, CPSF4L, CRB1, CRLF1, CRYBB1, CSF2RB, CSGALNACT1, CSMD3, CTTNBP2, CWC27, CWH43, CXCL12, CYB561D1, CYP11B2, CYP24A1, CYP2A7, CYP3A43, DACH2, DAW1, DCAF4L2, DCAF6, DCC, DCDC1, DCDC2C, DCST1, DCST2, DENND1A, DHRS4, DHX30, DHX38, DIDO1, DIPK1C, DISP1, DLEC1, DLG4, DLGAP2, DLL1, DMRT2, DMRTC2, DNAAF4, DNAH17, DNAH5, DNAH7, DNAH9, DNAJB12, DNAJC13, DNHD1, DOT1L, DPF2, DPP6, DRC8, DSTYK, DVL2, DYNC2I1, E2F8, ECE1, ECHDC1, ECHS1, ECPAS, EDN3, EHHADH, EHMT2, EIF3F, EIF5A, ELMO1, ELP3, EN2, EPHA5, EPPK1, ERBIN, ERF, ERICH6, ERLIN2, ERO1A, ERV3-1, ESR2, ETHE1, EVC, EVI5, EXOC3L1, EYS, F13A1, FAAH2, FAH, FAM131A, FAM13B, FAM20C, FAM3D, FANCC, FANCM, FAT1, FBN3, FBXO34, FBXO40, FBXW11, FCGR2A, FCRL2, FCRL3, FDXACB1, FGD5, FGF6, FKBP1C, FLG, FLG2, FLT1, FMN2, FN3KRP, FNDC3A, FNIP2, FOXG1, FOXO4, FPR3, FRAS1, FRG2C, FRMPD4, FRY, FRYL, FSD2, FSTL5, FTL, FURIN, FYB2, G2E3, GAL3ST3, GALNT13, GARNL3, GAS1, GAS7, GCDH, GEN1, GHRHR, GIT2, GK5, GLRB, GMPPA, GNL3, GPR149, GPR158, GPRASP2, GREB1, GREB1L, GRHL2, GRK5, GRM1, GTF2IRD1, GTF3A, GTPBP10, GTPBP4, HAND2, HAO1, HCN4, HDAC8, HEPH, HERC1, HERC2, HEY1, HEY2, HHIP, HIF3A, HLA-B, HLA-DOA, HMCN1, HMCN2, HNRNPA2B1, HNRNPCL2, HOATZ, HOXB2, HPSE2, HTR1A, HTR2B, HTR3D, HTR7, IFNAR2, IFNGR2, IFRD1, IFT43, IFT81, IFTAP, IGBP1, IGF2BP1, IGLON5, IL13RA1, IL27, IL34, IMP3, INCA1, INCENP, INF2, INSR, IPO13, IQCE, IRF2, IRGC, IRX5, ITFG1, ITGA8, ITGAM, ITGAX, ITSN2, IZUMO2, JADE2, JADE3, JPT1, KALRN, KANK4, KASH5, KCNJ16, KCNJ5, KCNK3, KCNK5, KCTD19, KCTD3, KEL, KIAA0930, KIAA1549L, KIAA1958, KIF14, KIF1B, KIF2C, KIF3C, KIF4A, KLF3, KLHL40, KMT2B, KNTC1, KRTAP5-1, KRTAP5-11, L1TD1, LAIR2, LAMB4, LCP2, LEPR, LIG1, LIG3, LILRA4, LILRA6, LILRB5, LIMK1, LINGO2, LLGL2, LMAN1L, LMBRD1, LRATD2, LRFN1, LRP1B, LRP2, LRRC14, LRRC2, LRRC4B, LRTM3, LTBP1, LY6E, LY9, LZTR1, MAB21L4, MACF1, MAGEE1, MAGEL2, MAML1, MAN2A1, MAOB, MAP1S, MAP4K5, MAPK14, MAPK9, MAPKBP1, MARF1, MAST1, MAST2, MAT2B, MB, MBOAT7, MCAM, MCC, MCM10, MED24, MEGF8, MEI1, MEIS3, MEP1B, MGAM2, MICA, MLH1, MME, MMP16, MMP9, MOGAT3, MORC1, MORC2, MPO, MRPL14, MRPL4, MS4A14, MSRB2, MTCL1, MTMR11, MTMR14, MTSS2, MUC17, MUC19, MUC22, MUC5AC, MYBL1, MYH6, MYH7, MYLK3, MYO15B, MYOM3, MYPN, MYT1L, N4BP2L1, NAA10, NAB1, NALCN, NAV2, NCAPG, NCOR1, NDST2, NDUFS4, NEB, NEBL, NECTIN3, NEDD4, NELFCD, NEU1, NEXMIF, NHSL2, NID1, NKTR, NLRC5, NLRP2, NNT, NOC3L, NOD1, NOD2, NPFFR2, NPHP3, NPHP4, NPL, NPR3, NPTX1, NQO1, NR1D1, NR4A2, NRG3, NRSN1, NSD2, NTN5, NTSR1, NUBPL, NUP214, NUP54, OAS1, OGG1, OPCML, OR10G7, OR13G1, OR2B6, OR2L13, OR2L8, OR2T3, OR2T6, OR4D2, OR5D13, OR5T3, OR6B1, OR7A17, OR8G1, OR8H2, OR9Q1, OSGEPL1, OXCT1, PABPN1, PAGE3, PAH, PAICS, PAPLN, PARP10, PARVA, PATL2, PAX4, PAX9, PAXBP1, PC, PCDHA3, PCDHB5, PCDHGB5, PCLO, PCMT1, PCSK5, PDE1A, PDE6G, PDE8B, PFDN4, PHF21B, PHLPP1, PIK3CA, PIK3CG, PITPNC1, PKHD1, PKP2, PLA1A, PLA2R1, PLCD4, PLCXD1, PLCXD3, PLEKHM1, PLPPR4, PLXNA2, PMPCB, PNKD, POLG, POLR1C, POMT1, PON1, PPARA, PRKAR1A, PRKDC, PRLR, PROC, PRR23B, PRR9, PRSS1, PRSS3, PRUNE2, PSD2, PSG8, PSMA7, PSMB4, PTEN, PTGIR, PTK2, PTP4A3, PTPN18, PTPN9, PTPRR, PTPRT, RAB10, RAB18, RAB22A, RAB3IP, RABGAP1L, RAD9A, RALGAPA2, RASGRP3, RAVER2, RB1, RBAK, RBBP4, RBM17, RBM39, RC3H1, RELN, REM1, RETNLB, REV3L, RFLNA, RGL1, RGPD3, RGR, RGS13, RICTOR, RIMBP2, RNASE8, RNF139, RNF216, RNF6, ROBO1, RPAP3, RPGR, RPGRIP1L, RPH3AL, RPL11, RPL17-C18orf32, RPS6KA5, RPS6KC1, RPS7, RRBP1, RRP1B, RSRP1, RTL9, RUBCN, RYR1, RYR2, SAR1B, SASH1, SAXO4, SBNO1, SCIN, SCN11A, SCN1A, SCN2A, SCN8A, SCO2, SCRT1, SDHAF1, SDK1, SDK2, SEC23A, SELE, SELENOV, SEMA3A, SEPSECS, SERPINB4, SETD2, SFXN2, SGO2, SH3TC2, SHC1, SHD, SHFL, SHH, SHROOM1, SIDT1, SIGLEC11, SIGLEC6, SIPA1L3, SIRT2, SKA3, SLC19A1, SLC20A1, SLC25A20, SLC25A51, SLC26A4, SLC2A1, SLC30A1, SLC35C1, SLC38A6, SLC3A1, SLC43A1, SLC50A1, SLC6A17, SLC6A2, SLC7A3, SLC8B1, SLC9A7, SLFN14, SLIT2, SLX4, SLX4IP, SMARCAD1, SNTG1, SNX10, SNX12, SNX15, SNX20, SNX29, SNX8, SP140, SPAG5, SPAM1, SPATA13, SPATA6L, SPATC1L, SPATS2, SPIN1, SPINK14, SPNS3, SPOCK3, SPTA1, SPTBN4, SPTY2D1, SRP9, SRPRB, SRRT, SSU72L6, SSX3, STARD6, STAT6, STK31, STON1-GTF2A1L, STT3A, SUGP2, SUN3, SYNE1, SYNE2, SYPL2, SYT2, SZT2, TAF1L, TAP1, TAS2R50, TBC1D22B, TBC1D31, TBX1, TCF12, TCF25, TCFL5, TCL1B, TDO2, TDRD15, TECTB, TENM3, TEX12, TEX51, TGFBI, TGFBR2, TGIF2LX, THBS3, THG1L, THRA, THRAP3, TIMCC, TINAGL1, TLL1, TLL2, TLN2, TM2D3, TMC7, TMCO1, TMEM131, TMEM163, TMEM242, TMEM37, TMEM43, TMEM44, TMEM87A, TMEM98, TMPRSS7, TNC, TNFRSF4, TNIP1, TNN, TNNC2, TNNI3K, TOP1MT, TOP3A, TP53, TPGS2, TPM2, TRAF3IP3, TRANK1, TRAPPC10, TREH, TRIM66, TRIML1, TRPC7, TRPM2, TSNAX, TSPEAR, TTC27, TTC3, TTC32, TTN, TTYH1, TXNRD3, UBAP2L, UBE2A, UBE2QL1, UBE2U, UBL4B, UBN2, UCMA, UGT2B10, UGT3A1, UNC13A, UNC80, UPP2, UQCR10, URB2, USP19, USP21, USP24, USP37, USP39, USP47, USP54, VHL, VIL1, VSIG2, VXN, WAC, WASL, WDR97, WFDC5, WHAMM, WWP1, XIRP1, XIRP2, XKR4, XYLB, ZAN, ZBTB1, ZBTB11, ZBTB38, ZBTB49, ZCCHC24, ZEB2, ZFHX4, ZFP3, ZFP62, ZIC4, ZMYM1, ZNF106, ZNF117, ZNF12, ZNF175, ZNF19, ZNF212, ZNF23, ZNF281, ZNF304, ZNF34, ZNF385A, ZNF446, ZNF469, ZNF479, ZNF534, ZNF561, ZNF585A, ZNF586, ZNF594, ZNF616, ZNF662, ZNF670, ZNF680, ZNF71, ZNF735, ZNF74, ZNF800, ZNF814, ZNF816, ZNF83, ZNF831, ZNFX1, ZNHIT3, ZPBP, ZSCAN1, ZSCAN5A, ZZEF1

Column: mmc3.xlsx-BrM47-Hugo_Symbol
Genes (130): AADACL4, ACAD9, ACSS1, ADAMTS16, ADAMTS3, ALOX5AP, ANKRD27, ANKRD36, ARIH2, ASB14, ATF7IP, ATG12, ATG16L2, ATP8A2, BAG1, BLTP2, BLTP3A, BRCA1, C1orf87, CASP5, CCNE2, CD276, CDK15, CFAP61, CHFR, CLASP2, CLEC7A, CLSTN2, COL4A2, COX17, CPNE4, CPT1A, DAPK3, DCAF17, DCBLD1, DHX32, DLG5, DNAJC16, DOP1B, DYNC1H1, EP300, FAM178B, FAM187A, FAT3, FLOT1, FOXRED1, G3BP2, HELZ2, HUWE1, HYDIN, IQCB1, ITGAL, KCNIP1, KIR2DL3, LIMD1, MMAB, MMP11, MUC19, NCR3, NF1, NFATC2, NOD2, NSD3, NSFL1C, NSMCE1, PBDC1, PCDH15, PDXK, PEG3, PFKM, PKDREJ, PPARA, PPP1R13B, PPP1R7, PRDM1, PSMD7, RAB3IP, RBP1, RHCG, RIPOR2, RMDN1, RPE, RPL10, RPL11, RYR3, SCIN, SCN2B, SERPINA5, SF3B3, SGCG, SHB, SIGLEC8, SKIC2, SLC22A23, SLC25A12, SLC30A3, SLC33A1, SPOP, STRC, STYXL1, SUMF1, SYTL3, SZT2, TAS2R7, TENM1, TFRC, TPPP, TUBG1, TXNDC5, UBR4, UGT1A10, URB1, USH1C, USP18, USP44, USP5, USP7, VAPB, VPS33B, VTI1A, WASF2, WASHC1, WDR25, WFDC10A, WWC2, YBX3, ZKSCAN4, ZNF200, ZNF331, ZNF737

Column: mmc3.xlsx-BrM50-Hugo_Symbol
Genes (129): AATF, ABCD3, ACACA, ACSBG2, ADAM9, ADAMTS4, ADAMTS6, AKAP13, ANKRD11, ATP6V1D, BICRAL, BNC2, BRCA1, CA6, CCNB2, CD274, CFAP221, COL13A1, CSGALNACT1, CST11, CUL9, DCX, DDX42, DIS3, DIS3L2, DISC1, DLC1, DOCK1, DSCAM, DST, DZIP1, EPHA7, F8, FBN2, FETUB, FLG, FRY, GALNT1, GPR15, GTF2IRD2B, HIP1, HLTF, HNRNPU, HOXB1, HRNR, INHBA, IRAK3, ITGA9, ITGB1, ITPR2, KDM6A, KIAA1958, LAMA2, LCT, LVRN, LYPD6, LYST, MDN1, MEIS1, MT-ND1, MTF1, MUC4, MYOF, NAE1, NAMPT, NEB, NOVA1, OR4M1, OR52E2, OR6C65, PCNX1, PDE4B, PDE4D, PDZD8, PIKFYVE, PKDREJ, PPP2R1B, PRMT9, PRSS55, PTPN13, PTPRF, PTPRQ, RASEF, RDM1, RGL4, RPAP3, RPE65, RSU1, SECTM1, SIPA1L1, SLITRK6, SMYD2, SOCS5, SPATA17, SPATA31F1, SPATA31H1, SPDYE5, ST18, STEAP1, STK38, SV2A, SYCP2, SZT2, TAB2, TARS3, TLK1, TM7SF3, TM9SF4, TMC1, TMEM39A, TNNT3, TPST1, TRAK2, TTLL2, UBQLN1, UCHL5, ULK3, UST, VWA5B1, ZC3H7A, ZFYVE9, ZNF107, ZNF208, ZNF277, ZNF620, ZNF829, ZNFX1, ZRANB1, ZSCAN12

Column: mmc3.xlsx-BrM58-Hugo_Symbol
Genes (579): ABCA13, ABCG2, ABI3BP, ACADM, ACAP3, ACCSL, ACSBG1, ACSF3, ACTN2, ACTR3B, ADAMTSL2, ADD2, ADGB, ADGRA3, ADGRG4, ADGRG6, ADGRL3, AFF2, AGBL1, AHI1, AK5, AKAP13, ALDH1A2, ALG13, ALPG, ALPK2, AMMECR1, AMOT, ANK1, ANKRD30A, ANKRD30B, APC, ARHGAP31, ARHGAP6, ARHGEF4, ARHGEF9, ASAP3, ASCL2, ASIC5, ASPSCR1, ASXL2, ATAD2, ATG2B, ATG4A, ATP1B4, ATP7A, ATRX, ATXN2L, BCLAF1, BCLAF1P2, BEND2, BMX, BOLA1, BORA, BRINP1, BRWD3, BTN1A1, C12orf56, C16orf89, C4orf54, C6, C6orf58, CABP5, CACNA1H, CACNA2D4, CADPS, CALCR, CAPN7, CARD6, CASKIN2, CASP12, CATSPERD, CCDC39, CCDC80, CCT5, CD1E, CD69, CD74, CD79A, CD99L2, CDC34, CDH12, CDH26, CDKL5, CENPI, CEP290, CFAP100, CFAP20DC, CFAP47, CHD6, CHPF, CHRAC1, CHRNB1, CHST15, CLASP1, CLCA4, CLCN1, CLDN9, CLEC18B, CLPTM1L, CMA1, CNGA2, CNGB3, CNTLN, CNTNAP4, COL11A1, COL13A1, COL19A1, COL22A1, COL25A1, COL28A1, COL4A2, COL4A6, COLEC12, CORO1A, CP, CROCC2, CRTAC1, CSMD1, CTNNA2, CUEDC1, CXCL5, CXXC1, CYB5R4, CYLC1, CYP2C19, DACH2, DCHS1, DCXR, DDC, DGKB, DGKI, DHX37, DLGAP1, DMBT1, DMD, DMRT2, DMTN, DMWD, DNAAF6, DNAAF9, DNAH17, DNAH5, DNAH9, DNAI2, DNAJB6, DOCK4, DPP3, DPPA4, DRC1, DRD3, DST, DTNBP1, DVL2, DYSF, ECT2, EEPD1, EGR4, EPHB3, ERCC6L2, ESF1, ESRP2, EXOC2, F7, F8, FABP7, FAM131A, FAM162B, FAT3, FBLN5, FBXL13, FBXO4, FCGBP, FCN2, FER1L5, FGD5, FGF13, FKBP9, FMN2, FMO2, FOXO4, FPGT-TNNI3K, FRG2C, FRMD4B, FRMPD4, FSD1L, FSHR, FSTL5, FTSJ1, GABRA4, GABRE, GALNT13, GALNT17, GBGT1, GBP4, GCM2, GDPD2, GEN1, GET4, GJA1, GLRX2, GPHN, GPR137, GPR149, GPR179, GPR37, GPR55, GRIA3, GSDMC, GSS, GUCY1A2, GUCY2F, GYS2, H2AC6, H4C5, HAUS6, HCFC1, HCN1, HCRTR2, HECTD4, HECW1, HEXD, HHAT, HMCN1, HNRNPR, HTN1, HUWE1, IFI44, IGF2R, IL17RA, IL38, IL9R, INSYN2B, IPO9, IRS4, IRX2, ITGAE, ITGAV, JAK3, KANSL3, KCNH7, KCNQ2, KCNU1, KCTD20, KEAP1, KHDRBS2, KIAA1549L, KIAA1958, KIF13B, KIF5A, KIF6, KIR2DL3, KLHL4, KLK1, KLK7, KMT2B, KNDC1, KRTAP13-3, KRTAP3-1, LAPTM5, LGR6, LHX8, LILRA5, LILRB5, LINGO2, LIPH, LMAN2, LPAR4, LPIN2, LRP1B, LRP6, LRRC8A, LRRD1, LYSMD1, MAGEA11, MAGEB6B, MAN2B1, MAP2K3, MCAM, MCM3, MGA, MGAM, MKI67, MMP26, MOGAT3, MRAS, MROH2B, MRPL39, MSH4, MSTO1, MTCL3, MTCP1, MTM1, MTMR7, MUC19, MUC2, MUC5B, MYBL2, MYBPC2, MYBPH, MYCBP2, MYH6, MYO16, MYO6, MYO7A, MYO7B, NAA10, NALCN, NAT2, NBPF3, NCAM2, NCAPG, NCOA6, NCOA7, NCOR2, NDST4, NDUFA5, NEGR1, NEXMIF, NIT2, NKAP, NKX2-4, NLRP13, NLRX1, NOL11, NOP53, NOXA1, NRK, NRXN3, NTNG1, NTNG2, NUDT7, NUMA1, NUP133, NWD2, OBSCN, OCA2, OCRL, OGT, OLA1, OOEP, OPHN1, OR10K1, OR1J1, OR2B3, OR2M5, OR2T34, OR2Y1, OR4C11, OR4Q3, OR5D16, OR5D18, OR5L2, OR5M1, OR8H2, OR8J3, OTOGL, OTOP2, P4HA1, PAPPA, PARG, PARP14, PASK, PCDH15, PCDH19, PCDHA13, PCDHGA1, PCDHGA4, PCLO, PDE1B, PDE8A, PDE9A, PDGFRA, PDHA1, PDILT, PDLIM3, PFKFB1, PGA5, PHEX, PIGP, PIK3CB, PKP3, PLB1, PLBD2, PLCB1, PLOD3, PLP2, PLXNB1, PMEPA1, PMFBP1, PMS2, PNLIPRP1, POLI, POLR3E, POM121L12, POU3F4, PPEF1, PPP1CC, PPP1R16B, PPP1R8, PPTC7, PREX1, PRKCG, PRKX, PROCR, PRR16, PRR35, PRSS55, PSG6, PSMD12, PTH1R, PTPRE, PTPRG, PXDN, PXDNL, QTRT1, QTRT2, RAB39B, RAB3GAP2, RABL3, RAI1, RASAL2, RAVER2, RBL2, RBM10, RCOR3, RCSD1, REG1B, REG3A, RFK, RIGI, RIMS1, RIMS2, RIPK4, RNF128, ROBO1, ROGDI, ROPN1, ROR1, RPL10, RPL3, RPN1, RPS6KB1, RRAGA, RTL1, RXFP2, RXRA, RYR3, SALL1, SANBR, SARNP, SCFD1, SCGB1D2, SCIN, SCN9A, SDC3, SEC24B, SEC24D, SECISBP2, SEM1, SERPINB2, SETX, SH3BGR, SH3TC1, SH3YL1, SHC2, SHOC1, SHROOM4, SLC12A3, SLC12A4, SLC12A6, SLC24A1, SLC30A6, SLC30A8, SLC4A10, SLC5A9, SLC67A2, SLCO1B1, SLITRK4, SLX4, SMYD1, SNRNP70, SNRPN, SNX19, SOCS1, SORBS2, SP100, SP140L, SPAG16, SPEF2, SPMAP2L, SPPL2B, SRPK3, SSX4, STAG2, STAM, STIM1, STK31, STX7, SUCO, SV2C, SYCP2L, SYPL2, TAPBP, TARDBP, TBC1D23, TBC1D4, TEKT2, TEX14, TFAP2E, TFCP2, TFDP1, TGFBR1, TH, THRA, TIAM2, TIMMDC1, TLL1, TMCC2, TMEM38A, TMEM63A, TNR, TNXB, TOPBP1, TP53, TP73, TPR, TRAPPC10, TRIM42, TRIM50, TRIM51G, TRIP6, TRMT2B, TRMT44, TROAP, TRPM6, TSPAN7, TTK, TTLL13, TTLL4, TUBB4A, TUBB8B, UCP1, UNC80, UPF3B, UQCC6, UROC1, USP2, UTP14A, VIPR2, VSIG10L, VWDE, WBP4, WDR12, WDR13, WDR44, WNK4, WSCD2, WWC3, XK, XPOT, ZAP70, ZBTB10, ZC2HC1B, ZCCHC3, ZFP91, ZFR2, ZMYM4, ZNF143, ZNF208, ZNF334, ZNF335, ZNF407, ZNF804A, ZNF862, ZP2, ZPLD1, ZSCAN25, ZXDC

Column: mmc3.xlsx-BrM61-Hugo_Symbol
Genes (211): ACTL8, ADAMTS20, ADAMTSL1, ADGRA2, ADGRD1, AFF2, AFG2A, ALDOB, ANGPT1, ANKRD63, ANTXR2, ARHGAP31, ASIP, ATG9B, ATP11C, ATP8B3, BASP1, BEX2, BLVRB, BRD3, C2CD3, CACNA1H, CAMTA1, CAPG, CARD9, CCDC40, CCDC57, CCZ1, CD207, CDH18, CFAP251, CHD5, CHRNA10, CHST5, CLEC16A, CLEC1B, CLEC4F, CLK2, CMPK2, CNTNAP4, COP1, CPED1, CR1, CTAG2, CTCFL, CTR9, DCAF12L1, DCC, DENND4C, DHTKD1, DMBT1, DNAJC15, DNASE1, DOCK10, DPP6, DUSP28, EDEM1, EFCAB3, EIF2S2, EIF3G, EMILIN2, EPHB6, EPX, ERG, ESR1, FER, FGFR1, FHIP1B, FYRD1, GCNA, GDA, GLB1L, GNA12, GOLGA6L10, GPAT2, GPD1L, GPRIN2, GRIN2A, GRM5, H3C12, HDAC4, HEPHL1, HIRA, HSPA1A, HYDIN, IBTK, IDS, IFT122, IFT56, IKBKB, IL7, INTS1, IRAK3, ITPKB, IVD, JUNB, KAT8, KATNIP, KCNH6, KIF1A, KLHL4, KRT25, LCE2C, LCT, LDOC1, LILRB1, LMF2, LMO7, LPP, LRGUK, LRRC69, LRRC9, MAGEB4, MCM10, MCTP2, MROH8, MTERF3, MYPN, NARF, NBPF10, NBPF26, NEB, NKAP, NOTCH2, NRCAM, NUBPL, NUDT5, NUGGC, OBSCN, OR1A2, OR2C1, OVCH1, P2RX5, P3H4, PAX4, PCDHA1, PDCL, PIGG, PIK3IP1, PLPP7, PLXNA4, POTEH, PPP6R3, PRICKLE3, PRUNE1, PTCH2, PTPA, PYHIN1, RBMS3, RECQL5, RGS14, RNF213, RPGR, RPL27A, RPS6KA4, RRP12, SATB2, SCLT1, SDC3, SERHL2, SGCB, SH2D7, SIGLEC8, SLC17A6, SLC35G5, SLC60A1, SLC8A3, SLIT2, SLTM, SOX18, SPOCD1, SRA1, SRCAP, SRPK2, SRPK3, ST6GALNAC3, STAB2, SULF2, SVEP1, TATDN2, TBXAS1, TM7SF3, TMC1, TMC6, TMEM106B, TMEM132B, TMEM132C, TMEM181, TMEM209, TP63, TRPA1, TTBK1, TTLL12, TYRP1, UNC45B, USP13, USP16, USP47, VGLL2, WDR17, WDR36, WT1, WWP2, ZDHHC1, ZFX, ZNF425, ZNF496, ZNF600, ZNF823, ZSCAN10, ZSWIM5

Column: mmc3.xlsx-BrM62-Hugo_Symbol
Genes (153): ADAMTS16, ADH1C, AGMO, AKR1A1, ANKRD13B, ANKS6, ANXA6, ANXA8, AP5S1, ARHGAP35, ARHGAP40, ARHGAP42, ATRNL1, ATXN7L2, BBLN, BCAT1, BCHE, BCL2L12, BCL7B, C4orf54, CACNA1A, CACNA1I, CARD11, CCDC187, CCDC3, CD244, CD28, CD9, CDK11B, CFH, CHRND, CLDN3, COL12A1, COL4A3, CRMP1, CSF2RB, CSMD1, CSPG4, CTSS, CXCL1, DDX43, DLAT, DNAI2, DNAJA3, DOCK3, DSP, DYNC1H1, EFCAB6, EFCAB7, EGLN3, EPHA4, FANCG, FBXL13, FER1L5, FLG, FOSL2, FSCN2, FYRD1, GABBR1, GABRA3, GAP43, GARIN2, GARIN5B, GBGT1, GDF1, GNPTAB, HMCN1, INPP5D, IRF7, ITPA, JARID2, JMJD1C, KALRN, KCNK5, KTN1, LAMA3, LCORL, LRCH3, LRP12, MACROH2A1, MAD2L1BP, MAP3K10, MAPK12, MAPKAPK2, METTL2B, MIPOL1, MON2, MRS2, MYH11, MYH7, MYORG, NAA10, NBPF26, NCAN, NCOA6, NDUFS6, NECAB1, NOC3L, NOTCH3, NOX5, NTNG2, NYAP1, OR2AK2, OR52N1, OSBPL11, OSBPL7, OSR1, OXR1, PACS2, PELI1, PHLDB1, POGZ, POU5F1, PPHLN1, PRMT1, PSMA2, PTGER3, PTPRN, PYHIN1, RABL6, RCC2, RERGL, RFWD3, RGL2, RIN1, RND3, RNF138, RYR2, SALL1, SCRN1, SDK2, SEMA4B, SERHL2, SFPQ, SH3BP1, SIGIRR, SLC22A7, SLC6A9, SPTAN1, SRRT, ST8SIA6, THSD7B, TP53, TRMT11, TTC38, UHRF2, VRK3, WBP4, ZDHHC6, ZNF529, ZNF804A, ZNF865, ZWILCH
